Paper: PMC6309605
Source: Rummagene, which extracts columns of genes from supplementary tables. Genes are given as human symbols even where the study used another organism, and not in the table's order.

Column: v1.xml-Table_1-Locus
Genes (10): ABO, AFAP1, CYP1B1, FNDC3B, GAS7, GMDS, MYOC, PMM2, TGFBR3, TMCO1

Column: v1.xml-Table_2-Unnamed_1
Genes (8): ABO, AFAP1, CYP1B1, FNDC3B, GAS7, MYOC, PMM2, TMCO1

Column: v1.xml-Table_3-Gene
Genes (10): ABO, AFAP1, CYP1B1, ENO4, FNDC3B, GAS7, MYOC, PMM2, TGFBR3, TMCO1
